Source: Rummagene, which extracts columns of genes from supplementary tables. Genes are given as human symbols even where the study used another organism, and not in the table's order.

Genes (93): AGAP6, ANKRD18A, ANKRD18B, ANKRD30B, ANKRD30BL, ANKRD62, C16orf95, C22orf42, CCDC74A, CDRT15, CGB5, CGB7, CGB8, CLEC18A, CLEC18B, CST1, CST2, DCAF4L1, DDX11, DRICH1, EIF3C, ERVV-1, FAM9C, FBXW10, GOLGA6L2, IGFL3, KIF4B, KRTAP5-6, LGALS14, LRRC37B, MAGEA1, MAGEA3, METTL2B, MICB, MZT2A, NPIPA7, NPIPA9, NPIPB11, NPIPB12, NPIPB13, NPIPB15, NPIPB2, NPIPB6, NPIPB9, NUTM2G, PABPC3, PGAM4, POTEC, POTEI, PSG1, PSG3, PSG6, PSG8, REG1A, RNF113B, RRP7A, SLC35G5, SLC52A1, SPDYE1, SPDYE3, SSX1, SSX3, STEAP1B, SUMO4, TAF1L, TRIM73, TRIM74, TUBB8B, UPK3BL1, USP6, ZDHHC11, ZNF107, ZNF124, ZNF138, ZNF20, ZNF267, ZNF273, ZNF320, ZNF587, ZNF675, ZNF681, ZNF700, ZNF714, ZNF716, ZNF724, ZNF726, ZNF738, ZNF816, ZNF841, ZNF860, ZNF92, ZNF93, ZNG1C
Column: 13059_2022_2821_MOESM2_ESM.xlsx-S4-Table_S4_Annotation_of_upregulated_PSGs_uPSGs
Caption: over a much longer period, thus, phylostratigraphy has been implemented to date ancient genes [**2**]  Additional file 2: Table S1. Gene age and expression data across 13 tumor types. Table S2. ssGSEA values across tumor and normal samples in 13 cancer types. Table S3. Clinical covariant in the survival analysis. Table S4. Annotation of upregulated PSGs (uPSGs). Table S5. 21 Terms used in DAVID analysis. Table S6. Full-length protein-coding transcripts of DDX11 in 4 species. Table S7. Cerebral RNA-seq transcriptome. Table S8. GO enrichment analysis results. Table S9. Positively selected genes used in this project. Table S10. R packages used in the project

Paper: PMC9724437
